Gene lists read by software from the paper's tables and supplementary files (Rummagene). Names were converted to human gene symbols, whatever the organism studied; row order is not kept.

Genes (9): CCND1, CCNE1, EGFR, ERBB2, FGFR2, IGF1R, NSD3, PHGDH, TRAF4
Column: gkw674.nxml--Gene_symbol

Paper: PMC5100559
